Paper: PMC9526067
Source: Rummagene, which extracts columns of genes from supplementary tables. Genes are given as human symbols even where the study used another organism, and not in the table's order.

Column: jkac200.nxml--Human_ortholog
Caption: confirm the gene targeted by the plasmid. The resulting 24 genes are listed in **Table 1**  Twenty-four genes identified as modulators of the activated Ras (let-60(n1046gf)) Muv phenotypeH3F3BHIST1H4GHIST2H2ABHIST2H3DRPL14RPL15RPL23ARPL37RPLP2ATP5F1EATP5PDATP5PFERGIC2PHPT1SLC2A3BICRALMCPH1GEMIN6ZNF709
Genes (19): PHPT1 H3C13 RPL37 ATP5PD H4C7 H3-3B ATP5PF RPL15 BICRAL H2AC21 RPL23A ATP5F1E SLC2A3 ERGIC2 MCPH1 ZNF709 RPLP2 GEMIN6 RPL14
